Paper: PMC10625713
Source: Rummagene, which extracts columns of genes from supplementary tables. Genes are given as human symbols even where the study used another organism, and not in the table's order.

Column: 12967_2023_4633_MOESM2_ESM.docx-3-Genes
Caption: sourced from multiple repositories including The Cancer Genome Atlas (TCGA, https://portal.gdc.cancer.gov/), Deutsches Krebsforschungszentrum (DKFZ, https://www.cbioportal.org/study/summary?id=prostate_dkfz_**2**)  Additional file 2: Table S1. The main clinicopathological features of PCa patients in the study. Table S2. The gene sets with annotation of 29 immune cells and pathways. Table S3. The 15 clusters with annotation in scRNA-seq. Table S4. The results of univariate Cox regression analysis for prognostic ECMGs. Table S5. A total of 80 published signatures were retrieved from the literatures
Genes (50): ZFAND5 MYBPC1 FAM3B ALDH1A3 DDAH1 GOLM1 CTSZ MAP3K8 NANS REXO2 DHRS7 FCGRT KLK4 ADI1 ST3GAL1 CDKN1A SLC15A2 CKB MYO6 PDIA3 CYB561 CD55 CD9 ANXA3 BTG1 STEAP1 OSBPL8 TMED3 ATP8B1 PTPRN2 KIAA0319L GRHL2 SPARC ACP3 P4HB BACE2 DCXR CD38 SC5D CNTNAP2 QKI ALDH6A1 SLC20A1 PRSS8 SYK CLGN TSPAN1 MSMB ARHGAP4 EPHX2

Column: 12967_2023_4633_MOESM2_ESM.docx-4-ENSEMBL
Genes (522): HSP90AB1 E2F1 CLCN6 APOF TREM2 FEV FSTL1 SF3B1 LPL SLC27A2 TIAM1 PLP1 GOLM1 CELSR3 GPER1 HOXC6 COL7A1 AFP BNIP3 CD38 DRD4 ATP6V1B1 CLOCK ASPM AIFM2 SGCE SPZ1 CARS1 CCL26 NXPH1 TROAP CHMP7 FGD1 KLK14 CHRNA2 COL1A1 YIPF1 CPT1C TENT5A KCNF1 GRIPAP1 PTPRF AURKA RRM2 IER3 SFRP4 ERP29 ODF2 TNFRSF11B PTGES3 CYP27A1 CDKN3 PEG10 SLC25A33 KDELR3 STK36 CRISP3 F12 ATP7B GPX4 SYCE1 TPCN2 VASH1 BAG3 OPCML TP53 SCIN PRRG3 PIK3R3 GCNT1 GNG2 RBMX NRP1 MYT1 CENPA NRG2 YBX1 NLRP1 JAG2 NUDT7 FANCI GPT2 PRG2 PNN IDH2 PCBP1 ARHGAP33 CAPN12 B2M AURKB RORC OLR1 TRMT1L PLCG1 CPNE1 PHYHD1 PRAME NLRP12 NOD2 PARK7 RHEB TUBB3 MSI1 NXF1 RBPJL HECW2 FOXQ1 HOPX FANCD2 SLC5A6 FUS FCGRT MMP1 HAO2 MT1G CYLD SLC9A3 SGPP2 ISG15 LCN2 IRF1 WBP4 BNIP3L DBP NME1 STMN1 TPX2 SOX11 UBXN10 VEGFA TACR2 MAPK1 CTNNBIP1 KIFC2 D2HGDH SERPINA5 SH3BP2 CST3 MS4A7 TNFRSF10D NSUN7 CTHRC1 PPFIA4 ATP5MC3 C1QC NOTCH4 PXDC1 HNRNPA2B1 GOLGA7B RPE65 ID4 IDH1 CSDC2 SUGP2 S1PR5 LRPAP1 RBFOX3 TAFAZZIN GCAT CASKIN1 BMP8B OR51E2 NFATC3 CXCL14 SMAD9 RAD54L AFF3 REXO2 LARP1 PPARGC1A PLOD3 TCF15 SCNN1A CSNK1D FTH1 PTGDS CLIC6 PIWIL4 ANO5 ATG16L1 VTN ATG2A POSTN IGSF1 MAP2K7 HMGCS2 GTF2B GRIA4 HDAC9 RGS19 ASPN PPFIA2 WDR5 VAV2 DRD5 EMC6 MYC NINL ALOX12 TM4SF18 FGFR1 ZFP36 SFTPA2 PLTP TFRC UPK3A FA2H DNMT3B MMP11 CCK PTEN GARS1 RNF185 DDC EDN3 CHMP4C DOK6 MAPK15 NCBP2 MRPL39 SOCS2 MAPK12 KIF5A AK5 B4GALNT4 BOD1 LATS2 RACGAP1 CDKN2A SRD5A2 BCAS1 HSF1 MIOX CLSTN3 TGFB1 JAG1 TNF HAS2 PLK1 ATG4D CLCN2 PAH C9orf152 FBXL3 RELA PTGS2 DECR1 DNAH8 CAMTA1 CAMKV THY1 SLC25A17 MGAM PRKN ZNF185 RAB27A OLFML3 CDC20 AKR1C1 STX4 NT5E HMOX1 FAM3B FBXO17 MC1R IL7R HMMR ABCB6 COMMD10 BCL2L11 TMEM269 BCHE OSBPL10 MGAT4B ATG9B SAP30 APP GUCY2C ARIH2 BTG2 MEX3A GJB1 NUDT15 IL6ST RUMY4 CDC45 FOXO1 PLA2G2A H2AC14 LTBP3 MSX1 RXRA SUPV3L1 ALOXE3 CA2 PKM CTSZ HELZ2 ANKZF1 ARRB2 FBXO6 PLXNB3 COL2A1 CGNL1 NFS1 BCL2 UTS2B HABP2 ARHGEF39 MDH1 EID3 TOP2A PHLDA3 PTPRS PNMA8A GSDMB TPM2 KIF20A PGK1 TXNL1 HSF4 TBX1 CCL20 APOE TYMP FAM222A ITGAX APOC1 PSMD2 KCNJ16 ZFHX3 ADGRF5 PRR14 ZNF467 AKR1C2 FZD5 IL1R1 LUC7L3 REPS2 ALB TDRD1 FBXL22 WNT4 CST2 SMIM22 HSPB8 SLCO2A1 P4HB VWA5B2 G6PD SEL1L NTRK3 CLDN1 SLC43A1 DBT MMP26 YBX2 ASNS ESRP2 TNFRSF1A CCL24 USH1C LRAT GPR87 TSC1 LEAP2 BAK1 IRF3 ARC AKR1C3 ESPL1 ATG7 PGM2L1 CHMP1A EZH2 GGCT CCNG1 ADH5 PF4 NAV1 MAPK3 PABPN1 TEX19 CA14 MSMB HSD11B1 TPP1 LRRC4 LGALS3 KCNJ2 CASP8 AOC1 CYCS CTNNA1 ELL3 BRD4 SMAD1 BAX CSNK1E TATDN2 MT1F AOX1 FABP5 SLC1A5 SLC2A4 FAM174B CBX2 OIP5 CXCL6 TPT1 PLEK2 FOXD1 MBNL2 UBAP2 TGM3 MAL COL22A1 SNX4 NR1D2 MOCS2 GREM1 LRRC75A MYL9 CELF2 AEN FOS COL5A2 FOXM1 CX3CL1 TFAP2B ULK2 ADCK5 NSMF PTK6 SLC25A27 ADGRB1 EMD MYLK SH3RF2 LENG9 EIF4A1 BTRC TFAP4 YTHDF1 VCAN JADE1 AXIN1 COL3A1 AHR LTC4S MCCC1 GDF15 CHMP6 NLRC4 FMO5 PRKAA2 SLCO3A1 IPMK CBS PDHA1 SLC7A4 RNASE1 LZTR1 RFXAP GNB4 PON3 RAB24 SSTR1 NAMPT ACP3 BKGD S100A4 EIF3D RORB LRRC31 DUOX2 NOX4 LIPT1 ENG PRKACB PPP1R12A MT1X TTYH3 NFE2L2 GYS2 STAB1 MTOR HDAC6 UBE2S NUCB1 FOXN4 GPX2 KBTBD6 TRMT112 TFF3 ECPAS ZDHHC1 BIRC5 EGR1 LY6G6D RBP7 PRR7 TM2D1 PABPC1L ORM1 SEMG2 HELQ EME2 CDKN2C HOXA13 KCNU1 TSPAN16 SULF1 MMP7 MGAT5B MBNL3 EPHX2 MTA1 MMP24 POLM CENPF KIF4A
